Paper: PMC9648031
Gene lists read by software from the paper's tables and supplementary files (Rummagene). Names were converted to human gene symbols, whatever the organism studied; row order is not kept.

Column: 13023_2022_2559_MOESM1_ESM.xlsx-Table_S1-Table_S1_811_genes_of_a_genetic_skeletal_disease_panel
Caption: For fetuses **1**  Additional file 1. Table S1: 811 genes of a genetic skeletal disease panel; Table S2: Primer sequence in this study; Table S3: Summary of clinical information and molecular results for 55 cases with skeletal abnormalities
Genes (100): CRPPA, MMP20, NPR2, CDKN1B, NEB, TFAP2A, DOK7, GAA, WASHC5, SKI, NKX3-2, DLX5, SLC6A9, TYROBP, ACVR1, BSND, EOGT, PCYT1A, WNT10B, CNNM2, GLB1, GREM1, OPA1, FGFR1, GCM2, CFL2, AMELX, COL1A1, THRA, MAP3K7, AKT1, TBC1D7, PYCR1, RASA1, PMP22, YY1, COL6A3, SPART, IHH, MYH8, SGCA, AFF4, TNNT3, SDHA, ABCC9, BBS2, LMOD3, FKRP, B9D1, SALL4, IFT140, GNPAT, CANT1, CILK1, FANCC, POMGNT2, LZTFL1, CKAP2L, KMT2A, SMARCAL1, RPGRIP1L, HRAS, MTAP, CYP11B1, SOST, CPT2, P4HB, ATRX, VCP, CCND2, MESP2, CTDP1, FBXW4, FOXC2, PTCH2, SERPINH1, EGF, HNRNPDL, TRAPPC11, SLC29A3, ASXL2, APC, RET, RIGI, EXT2, PGAP2, DYNC2H1, STIM1, PPIB, PIGO, TRIP4, ZNF469, HDAC8, PLEC, BIN1, TMEM237, ERCC6, MECOM, LBR, TBXAS1

Column: 13023_2022_2559_MOESM1_ESM.xlsx-Table_S1-Unnamed_1
Genes (101): TNXB, FGFR2, POMK, CNTN1, PDE3A, MECP2, EXTL3, FERMT3, CREB3L1, CCNQ, WDPCP, COL1A2, TCF12, PLEKHA8, NRAS, GDF3, HSD17B4, HERC1, GNPTAB, CTNS, MET, STRADA, MMP9, ARHGAP31, BMP1, LEMD3, TMEM38B, FRAS1, FANCE, CDKN1C, ERCC8, DLX6, PIGT, KMT2D, TRPM6, POC1A, ADA, SDHAF1, PAM16, NLRP1, PPP1CB, KIAA0586, EHHADH, CLCN5, RPL10, B9D2, AGA, ABL1, DYNC2LI1, FKTN, DDX59, TIMM8A, MYO5B, EP300, IDH1, SLC2A2, AKT3, CDIN1, HNRNPK, PGAP3, TGDS, GLI2, DONSON, IFT172, SOX11, GSC, TBCE, SETBP1, RIN2, ZNF687, CYP26B1, ORC1, SLC12A1, PTDSS1, MTM1, MAB21L2, SGCG, NEFL, SAMHD1, CHD4, WNT3, LMX1B, GALNS, SMARCD2, COL9A1, PYCR2, ATAD3A, IL17RD, SLC7A7, AUTS2, UBA1, AMER1, RASGRP2, CASR, VDR, MAPRE2, ITGA7, YY1AP1, TRAPPC2, BBS4, SPI1

Column: 13023_2022_2559_MOESM1_ESM.xlsx-Table_S1-Unnamed_2
Genes (102): COG1, MAF, LFNG, BMP2, CREBBP, EPCAM, VIPAS39, GSTZ1, ZBTB16, SLC12A3, CDT1, MUSK, BAAT, B2M, TGFB1, SMC1A, COL2A1, RAB23, RPS6KA3, ATF6B, PIGV, TOR1AIP1, TRAPPC2L, CD96, FAT4, ALDH18A1, PGM3, SBDS, MITF, DPM2, TCIRG1, FGFR3, SETD2, RXYLT1, ADAMTS10, ORC4, SDHD, AGPAT2, SOX2, WDR19, ANKH, ACADS, ERF, ZSWIM6, EZH2, SGSH, MASP1, RBCK1, TRPS1, METTL1, BBS5, CAV3, EBP, GDF5, EIF2AK3, STX16, NHERF1, JAG1, CTSA, IFT27, ARID1A, PRDM5, MNX1, PLEKHM1, GNPTG, GLI3, CHRNA1, C1orf50, CYP27A1, NLRP3, POMT1, UBE3A, PTEN, IDH2, POLD1, KIF14, FUCA1, DMD, HOXA11, KRAS, PANK2, COL9A2, FGD1, HSD3B7, SLC34A1, SPRY4, MED12, PDE4D, GALNT3, CLCN7, NSD1, HES7, DES, NEK1, IL1RN, TJP2, FLAD1, MYPN, TBX1, LONP1, WNT5A, RMND1

Column: 13023_2022_2559_MOESM1_ESM.xlsx-Table_S1-Unnamed_3
Genes (100): HOXA13, FXN, COL9A3, CBS, GLIS3, NSDHL, BMPER, GDF6, FAH, SOX5, IFT43, NAA10, ESCO2, BPNT2, ALG9, UFSP2, SMC3, TRPV4, ZC4H2, DSPP, KIF22, SC5D, ADAMTS17, MYBPC1, GUSB, MATN3, GNS, KAT6B, B3GALNT2, RAB33B, POLG, LPIN2, MAFB, DYNC2I2, FHL1, PLOD1, MOGS, PHEX, CHRND, SH3BP2, VMA21, ANKRD11, MEGF10, HSPA9, SLCO2A1, CTSC, SLC34A3, SETD5, CENPE, SUFU, AGPS, COL10A1, MFAP5, FLNA, GALNT8, BBS7, NEK9, PDE6D, SEC23A, TMEM67, MKKS, CFAP410, COL3A1, ATP6V0A2, TGFB2, BAG3, RSPRY1, POMT2, TREM2, PTH, TP63, CYP27B1, SPTLC1, TBX15, LHX4, ECEL1, PAPSS2, CDC6, ACAN, CLCNKA, WNT7A, CRIPT, HESX1, ELP1, PRKAR1A, DHCR24, FBLN1, DMP1, ARL6, TCOF1, TMCO1, SLC17A5, RBM8A, NOG, ORC6, KY, FGF10, IDS, PIGW, EPHX1

Column: 13023_2022_2559_MOESM1_ESM.xlsx-Table_S1-Unnamed_4
Genes (100): LAMA2, RNF185, FIBP, CTSK, GAN, SMOC1, IFT52, MAGEL2, IDUA, PAX1, SQSTM1, TGFB3, TTC21B, SULF1, RAB3GAP2, ACE, MPV17, FXYD2, CC2D2A, ATP6V0A4, SLC25A12, HGSNAT, SH3PXD2B, CDC73, CPAP, FBLN5, GLRA1, TPI1, MKS1, LIFR, BMPR1B, MEGF8, WDR35, CLCNKB, SETX, KIF7, EMD, RUNX2, PIK3CA, AGT, MYCN, GHR, PLOD2, ANO5, PDGFRB, MFN2, C2CD3, ALPL, TMEM138, NEU1, HSPG2, BBS9, ADAMTS2, INPP5E, HOXD10, LRP4, SLCO5A1, CYP2R1, CHRNG, PRMT7, CRLF1, OSTM1, COL5A1, UQCC2, DMTF1, NTRK1, NAGA, GORAB, DHCR7, SLC35A3, POLR1A, TNFRSF11A, BBIP1, TRIM32, FGF16, PHF6, POP1, FAM111A, DYNLT2B, ZIC1, RBMX, COLEC11, ARSB, KCNH1, FLNB, EVC, ERBB3, TBX3, NOTCH2, SCARF2, COL11A1, PTH1R, WRN, EED, VPS13B, SOX9, DUSP6, B3GALT6, MBTPS2, SEC24D

Column: 13023_2022_2559_MOESM1_ESM.xlsx-Table_S1-Unnamed_5
Genes (101): TPM2, DVL1, PHYH, COL11A2, PROKR2, TTC8, TBX4, RAD21, ALX1, VPS33A, NF1, NAGLU, ATP6V1B1, LIMS2, PIK3R2, ACP5, FLRT3, TMEM165, LAMP2, TCTN1, CEP120, DAG1, PLOD3, CRTAP, POLR1C, POR, NOTCH3, HOXD13, MYH2, GATA3, SLC35D1, RYR1, AGTR1, HINT1, HACE1, BCOR, SF3B4, DNAJB6, SLX4, GPC3, CUL4B, PAX3, EMG1, XYLT1, INPP5K, IFT80, MEIS2, PEX5, SMS, EFEMP2, UROS, KCNJ1, ZIC3, CLDN16, RNF224, DYNC2I1, SLC25A24, ANTXR1, BBS1, SHH, SRD5A3, DHODH, OTX2, FAM111B, FIG4, MGME1, PTHLH, MAN2B1, MMP13, SUMF1, OBSL1, COMP, TRIM37, RBPJ, IER3IP1, SELENON, ARSL, FZD2, TNFRSF11B, ADAMTSL2, MSTN, EVC2, CHST14, COL5A2, CDH3, KL, FGF17, BPTF, MCM6, SP7, ERCC1, GNAI3, HYAL1, SCN9A, LRP5, B3GAT3, TGFBR1, GJA1, C4B, FBN1, CCDC22

Column: 13023_2022_2559_MOESM1_ESM.xlsx-Table_S1-Unnamed_6
Genes (100): TCTN2, ANTXR2, FZD4, COQ7, SCYL1, ADCY10, MGP, IFITM5, TRIO, CDK10, MMP14, PTPN11, FBN2, IGF1, LARGE1, CCDC28B, MAN2C1, FKBP10, ASCC1, SFRP4, MEN1, AGXT, EFNB1, PIEZO2, ATP7A, COL13A1, GPC6, HNF4A, TBX5, SSR4, ALX3, LTBP2, SLC25A4, SMAD3, PSMB8, ZMPSTE24, B4GALT7, MSTO1, POLR1D, USB1, NANS, NPHP3, FMN1, DNM2, TTN, HDAC4, OCRL, PLS3, INPPL1, KLHL40, CHST3, ERCC2, KCNJ10, HPGD, NFIX, SURF1, HYLS1, P3H1, MCOLN1, CPLANE1, PEX7, PORCN, FAM20C, SNRPB, BGN, SEM1, SACS, DLL3, GK, CUL7, DYM, SHOX, EXOSC3, CCN6, ACTA1, CSPP1, VPS33B, GATA6, SLC39A13, DCHS1, ENAM, TNFSF11, TMEM216, TGFBR2, PITX1, FGF23, XYLT2, RAI1, LMBR1, MYH3, SPARC, BRAF, CLDN19, COL6A1, GNAS, BBS10, CEP290, TPM3, RECQL4, PAX8

Column: 13023_2022_2559_MOESM1_ESM.xlsx-Table_S1-Unnamed_7
Genes (100): PCNT, CWC27, SNX10, BBS12, MCPH1, MMP2, HDAC6, GPX4, TNNI2, CHSY1, PFKM, CA2, KLHL41, ACTB, SLC4A1, MID1, ALX4, PMM2, COL6A2, AIRE, MYH7, IFT54, IFT122, MSX2, USP8, ZNF141, TBX6, AP2S1, SPEG, POMGNT1, BHLHA9, IARS2, VRK1, SIL1, PIGA, TWIST1, REN, GLA, IGHMBP2, MANBA, PLCB4, BSCL2, ADGRG6, NIPBL, LARP7, IRX5, SLC26A2, WNT1, THPO, EFTUD2, DYNC1H1, CCDC8, POU1F1, COX4I2, KCNJ2, LMNA, FN1, G6PC1, ROR2, RAPSN, DDR2, FANCA, SMAD4, CDK5, DLX3, SFTPC, DOCK6, FBXL4, SDF4, CEP41, YWHAE, OFD1, CLIC2, STAT3, FGF9, TCTN3, ASPM, MEOX1, NPPC, FKBP14, COL18A1, HPRT1, PUF60, P3H4, PTCH1, LTBP3, NDRG1, EXT1, ATR, TAPT1, SALL1, CTC1, TMEM231, ENPP1, GBA1, SERPINF1, ERCC5, B4GAT1, TRIP11, HNRNPA2B1
